Paper: PMC6355829 (part 1 of 6)
Gene lists read by software from the paper's tables and supplementary files (Rummagene). Names were converted to human gene symbols, whatever the organism studied; row order is not kept.

Column: mmc6.xlsx-3_common_down-regulat_in_treat-Unnamed_0
Caption: Differential gene expression data of DMPM cells after treatment with PB are reported in **Supplementary Table 3**  Supplementary Table 3Differential gene expression analysis output (edgeR) in DMPM cells after 4h treatment with 30 nM Pladienolide-B
Genes (88): CPT2, CCDC71, VPS18, ZNF365, ZKSCAN8, PRR12, BACH1, TRIM23, MED9, LCMT2, ZBTB45, CSTF1, GDF15, FUT4, HPS6, NHLRC2, BLOC1S4, FNDC3B, PHLDA1, MED18, ZBTB17, ARID5B, RUSC2, F3, DTL, MAML2, RBL1, RBM15, GEMIN4, ZNF526, RIOX1, CGAS, YJU2B, ZSCAN25, ZC3H12C, DKK1, ZNF680, PDP1, ZNF217, PABIR1, MARS2, MOCS3, HS3ST1, ZNF430, IPPK, URB2, TRIM32, ARMC7, TRMT10C, SH3RF1, GPR15, NOCT, PDE12, CCNE2, CXCL8, DYRK1A, TDG, FEM1A, BMP4, ZNF627, KLHL9, TP53RK, FOXO1, ZBTB39, C3orf38, PRMT2IP, ZBTB6, TNFSF9, KLHL8, ELF2, ZIC5, NPAT, ZNF398, HOXA13, DDX28, SIX1, TANC1, CDC42EP2, DCUN1D3, TOPORS, PHRF1, AMIGO2, CHSY1, KBTBD6, SACK1B, IFIT5, CDCA4, COQ10B

Column: mmc6.xlsx-4_common_up-regulated_in_treat-Unnamed_0
Genes (37): SERTAD1, BRD2, NR4A2, MED26, ZC3H12A, CBX4, SGK1, JUN, ATF3, GADD45A, SOCS3, IER5L, RGS16, RND1, MYLIP, TSPYL2, VAMP1, EIF4A2, ICAM5, SNAI1, PLK2, ID2, RSRP1, KLF4, OVOL1, FOSB, SIK1, FOS, EPHB3, KLF10, HOXA6, CITED2, CCNL1, HNRNPA1, ARRDC3, HBEGF, GADD45B

Column: mmc6.xlsx-5_AG07086_vs_MesoII_STO-gene; mmc6.xlsx-8_Pathway_analys_norm_vs_tumor-Unnamed_1
Genes (492): BEX1, FAM241B, L2HGDH, WNT5A, TPD52, FEZ1, IVL, CD7, PRIM1, PKMYT1, BRSK2, SERPINA9, DNAJA4, MAP3K9, HTR7, STRBP, RND3, ADCY1, MMP14, NID1, SSTR1, ATP6V0E2, NID2, TFAP2A, IGSF3, SLC16A7, ZEB2, COL4A5, LAYN, NREP, TMEM156, CDH11, TRIM22, ADGRF4, FN1, SLC16A2, HENMT1, PAPPA, EPGN, ABAT, VCAN, ARRB2, ABI3BP, GAREM2, TUBB, FANCA, DSEL, TLR4, GBE1, CFH, HOXB9, COL6A3, KIF15, GSTO2, PRICKLE2, SPOCD1, COL1A2, DSP, CXCL5, EFEMP2, FBN2, APOL1, IGFBP7, CD163L1, NCAM1, CARD11, PLAT, NUP210, CLIP3, WNT7B, PDE10A, TSPAN15, COBL, PRKG1, DPYD, FBLN2, SULF1, INHBA, CYP26B1, SERPINB7, FBN1, IFFO1, ADAMTS6, HSD11B1, NUSAP1, IRAK3, KIF20A, CYBRD1, HSPB6, SLCO4A1, HEG1, MGAM, AURKB, MRC2, MYO5C, KRT80, XYLT1, DBNDD1, SDC2, SLPI, FLRT2, SCAMP5, SLC2A3, ENG, FAM167A, ITGA4, PIF1, STC2, THEM6, WNK4, TGFBR2, SERPING1, C1S, GPSM2, DNA2, SPINT2, CD24, JAM3, SFN, CSF3, LAMA4, ODAPH, APCDD1L, ARHGAP24, KIAA1549L, GABBR2, CGN, SNAI2, THY1, IMPA2, EREG, TRPA1, CCDC80, GCA, RPS6KA5, SLC6A15, SIX1, CASZ1, C1R, CLMP, AKR1C1, IL7R, TUBA1A, ALPK2, DCLRE1A, TRIM47, MCM10, GK, E2F2, CGAS, ADAMTS12, CDT1, ROBO1, LRRN4, AOX1, POU2F2, CTSV, ARHGAP31, SCG5, ABLIM3, ATP2B4, IGFBP4, ARHGEF39, SRGN, MXRA8, TSPAN33, IGFBP5, NFKBIZ, PFKFB2, SCML2, TROAP, SYNE2, CXCL6, GLIPR1, CDCA7, HAS1, COL5A2, P4HA3, HOOK1, CACNA2D1, FOXM1, SHC3, CHRNA5, CDA, ABCA1, MYEOV, ESRP2, CREB3L1, ANXA8L1, PDGFRA, EIF5AL1, TBC1D30, TRANK1, FNDC4, ORC1, SOD2, BNC2, VEGFC, COL8A1, DAB2, ANGPTL4, GFPT2, ZNF488, TLCD4, COL4A6, ESCO2, TNC, ZNF469, HOXB2, LTBP2, WNK2, SLC22A4, LMNB1, RASEF, ABCA3, MEDAG, CARD6, RMI2, CNRIP1, DMKN, SH2D3A, TIMP1, NETO2, CA2, RAPGEF5, COCH, MANEAL, CHMP4C, C1orf115, MSC, NKD2, B4GALNT1, CDH2, IL1B, PLPP4, LSR, RFTN1, IFI16, STS, CKB, TSC22D3, DDR2, IL1R1, PIEZO2, DEPDC1B, CA12, IL33R, ANPEP, PTGIS, FAM169A, LPXN, NR3C2, SVEP1, PRR9, MMP2, GYPC, TNNT1, FBLIM1, KDR, VASN, ADAM12, S1PR1, PDCD1LG2, MPV17L, WIPI1, MMP3, CTTNBP2, CELSR1, FAH, GREM1, PLS1, DIO2, TLR2, ASRGL1, COL5A1, PRAF2, CRISPLD2, FOXA1, TFPI2, PRXL2A, LRP1, TMEM154, PSG4, MLLT11, PDLIM4, DKK3, GNG11, QSOX1, NSG1, MLPH, CCDC85C, IFITM2, ASPNAT, SERPINE1, TNFRSF10D, ASF1B, DDX43, TRPS1, GSDME, ERBB3, TMTC1, COL6A1, CDKN3, PLXNB3, CCDC88C, SAMD9L, COL1A1, MOCOS, JAG2, SSC5D, SYNC, TENM3, KCTD15, SHROOM4, CD200, AIF1L, PALD1, THBS2, FGF1, PPP1R9A, FBXL7, LRRC61, CPED1, LOX, EDA2R, PDPN, DCLK1, TGFBI, SNX10, KYNU, ELL2, MAP1LC3A, CCL2, TLE2, TPM2, FAP, GABARAPL1, ADAMTS1, GASK1B, FGFR4, SEMA4D, EEF1A2, TMEM47, CRACD, PCLAF, ATP1A3, RAC2, PODXL2, AMPD3, MAP1A, PATJ, QPCT, VEPH1, CXCL1, TAGLN, ANXA10, FLI1, POLE2, DOK6, PCDHGA12, MKI67, RCN3, TMEM233, CCL20, VCAM1, GBP1, NALF1, ZC3H12A, KLF9, CADM4, RGL1, DMD, COL12A1, CTSS, RGS4, REC8, PRUNE2, VNN1, ADAMTSL1, POSTN, KNL1, SDC1, MAOA, DSCC1, DZIP1, TMEM132B, CXCL3, SLC29A2, CD82, SH3RF3, ARRDC4, COL3A1, OIP5, ADAMTS2, CNKSR1, SLIT3, SORL1, SERPINB2, DCN, GLRX, ESPL1, TIPE3, C1QTNF1, KIF18B, FSTL1, SPOCK1, GBP3, MMP1, ADGRL1, CTSO, SEMA6B, CENPH, ITGA5, MARCKS, E2F8, NAPRT, CACNG8, DSC2, ADTRP, ADGRL4, EPHA4, GPC6, SAPCD2, CYP1B1, MME, EVC, NRXN3, ITGA1, SRPX, DNER, HSPG2, CMKLR2, IL1A, CLEC11A, SGK1, MYBL2, LUM, ABLIM1, PXDN, SLC22A3, BDKRB1, DCBLD1, FGF5, PCDH7, BUB1B, OLR1, KCNK5, S1PR3, EPDR1, FGF7, MYCT1, CXCL16, PTGS2, NEGR1, CALD1, PLCE1, SLIT2, CDH13, MST1R, HTRA1, ITGB3, LLGL2, ESM1, COL4A1, MCM2, SPARC, TRHDE, DIRAS3, FILIP1L, SP110, EXO1, C3, RHOF, CCNB2, CNTN3, PID1, FGF2, MYH14, KCTD12, HSPB8, PKP3, PCSK6, ADAMTS9, SPTBN2, BMP2, PTX3, HSPA4L, KRT34, PLA2G4A, GAL, MYPN, CXCL8

Column: mmc6.xlsx-6_common_down-regulat_in_tumor-gene
Genes (329): PLPP4, TLR2, THY1, TMEM47, PIEZO2, FEZ1, COL5A2, VEGFC, TRANK1, LOX, COL6A3, ABCA1, TMEM132B, FLI1, MRC2, CACNG8, ITGA1, JAM3, C1QTNF1, PRICKLE2, IL7R, SLIT2, CALD1, SERPINB2, COL4A6, COL1A2, GREM1, RFTN1, IL1B, SLIT3, CXCL5, SVEP1, SLC2A3, ANPEP, ESM1, SOD2, FSTL1, NID2, SP110, HTR7, NRXN3, HSPB8, ZNF469, EVC, GNG11, WIPI1, BNC2, KRT34, QSOX1, MGAM, EFEMP2, PTGS2, PDPN, PCDHGA12, PSG4, IFI16, FBN2, SHROOM4, PTGIS, FGF5, ARHGAP31, IGFBP5, SCG5, HEG1, IGFBP7, PLAT, CACNA2D1, SGK1, PXDN, PDLIM4, BEX1, AMPD3, DPYD, MARCKS, MEDAG, ADAMTS9, MAP1LC3A, LTBP2, TAGLN, STS, GLIPR1, TNFRSF10D, IL1A, RCN3, CXCL3, ODAPH, MYPN, GFPT2, CDA, MMP2, IVL, NALF1, CTSO, ARRDC4, HSD11B1, DNER, CRISPLD2, TMEM233, KIAA1549L, HTRA1, SERPINA9, TGFBI, GASK1B, HSPG2, TNC, MXRA8, SERPING1, SLPI, FNDC4, C3, MAP1A, GPC6, CTTNBP2, DCN, MMP3, CNRIP1, ITGA5, CA12, FAM167A, P4HA3, COL1A1, CFH, CSF3, PAPPA, NFKBIZ, GBE1, DIRAS3, TSC22D3, THBS2, DAB2, ABI3BP, WNT5A, CD163L1, ITGB3, APCDD1L, CDH2, COL3A1, ADAM12, WNK4, FBLIM1, SH3RF3, GK, SLC6A15, CMKLR2, PDE10A, DCLK1, GABBR2, VEPH1, ADAMTS6, SDC2, ALPK2, FBN1, ANXA10, SERPINE1, ADAMTS2, FBLN2, CXCL6, TUBA1A, RAC2, ZC3H12A, PLXNB3, CD7, AKR1C1, SRGN, STC2, COL4A1, ADGRF4, COL12A1, MYCT1, PRUNE2, POSTN, TGFBR2, GABARAPL1, INHBA, FGF1, DSEL, SERPINB7, NSG1, ATP2B4, SSC5D, TMEM156, ADAMTS12, FGF7, C1S, ROBO1, ABAT, AOX1, IRAK3, XYLT1, TIPE3, SYNC, SRPX, ADGRL4, CARD6, CNTN3, VCAN, IFITM2, SLC22A4, DOK6, SNAI2, C1R, DZIP1, GBP1, ADTRP, IL33R, KLF9, MMP1, PID1, TIMP1, FILIP1L, FBXL7, COL4A5, TRPA1, IFFO1, TENM3, TFPI2, FAH, SPARC, MLPH, CD82, CYBRD1, GBP3, ELL2, RGS4, NEGR1, TRHDE, HSPB6, MME, IGFBP4, HOXB2, ABLIM3, TMTC1, ADAMTS1, DKK3, COL6A1, APOL1, KCTD12, PRR9, HAS1, CLEC11A, VCAM1, SPOCD1, PLA2G4A, LAYN, SULF1, SLC16A2, S1PR1, PCDH7, QPCT, SSTR1, ITGA4, CCL20, CLMP, ENG, TRPS1, TLR4, MAOA, TRIM22, CXCL8, GYPC, PRKG1, DDR2, NR3C2, DIO2, NREP, PTX3, DCBLD1, ANGPTL4, COL5A1, VASN, CARD11, CYP1B1, ARHGAP24, PDGFRA, KDR, SLC22A3, LPXN, ANXA8L1, MLLT11, REC8, CXCL1, SPOCK1, RND3, POU2F2, CPED1, PDCD1LG2, LRP1, GLRX, CD200, DMD, ADAMTSL1, GSDME, LAMA4, SHC3, CCL2, CDH13, CTSS, VNN1, FGF2, NCAM1, CLIP3, MSC, S1PR3, CREB3L1, NID1, COL8A1, FAP, TPM2, KYNU, CDH11, LUM, SAMD9L, ZEB2, BDKRB1, MMP14, EPHA4, IL1R1, EDA2R, TMEM154, OLR1, LRRN4, FN1, CCDC80, BMP2, FLRT2, EPGN, SLC16A7, RGL1, PRAF2

Column: mmc6.xlsx-7_common_up-regulat_in_tumor-gene
Genes (162): DNA2, FOXA1, SORL1, SLC29A2, EEF1A2, JAG2, SPTBN2, MKI67, DBNDD1, LSR, TSPAN33, MYEOV, MYH14, SAPCD2, ATP1A3, AIF1L, FANCA, HOXB9, IGSF3, PPP1R9A, L2HGDH, TRIM47, SCML2, DDX43, CKB, DSCC1, PALD1, C1orf115, ZNF488, SFN, PIF1, RASEF, TBC1D30, STRBP, ARHGEF39, POLE2, CA2, ESRP2, ASRGL1, KRT80, CCDC88C, TLCD4, WNT7B, THEM6, SLCO4A1, CGAS, HOOK1, HSPA4L, CCNB2, SEMA4D, CENPH, SNX10, IMPA2, CYP26B1, CCDC85C, PCSK6, EIF5AL1, NETO2, COCH, CNKSR1, LLGL2, GCA, ABCA3, MCM2, NUP210, KIF20A, DEPDC1B, MANEAL, PLCE1, CDT1, WNK2, ADGRL1, CDCA7, ARRB2, MCM10, ADCY1, BUB1B, SDC1, MYO5C, ESPL1, MAP3K9, RMI2, NUSAP1, PKMYT1, E2F2, ESCO2, PLS1, PRIM1, MPV17L, SIX1, GAREM2, CXCL16, CGN, SPINT2, TLE2, FGFR4, ASPNAT, RPS6KA5, GAL, DSP, SH2D3A, FAM241B, PRXL2A, GSTO2, KCTD15, DCLRE1A, OIP5, LMNB1, RAPGEF5, KIF18B, SYNE2, DSC2, ABLIM1, CHRNA5, ERBB3, LRRC61, HENMT1, TNNT1, KNL1, PODXL2, CHMP4C, CDKN3, ATP6V0E2, SCAMP5, CELSR1, CD24, ASF1B, AURKB, FOXM1, PFKFB2, NKD2, EREG, TROAP, COBL, ORC1, PATJ, NAPRT, CASZ1, CTSV, CADM4, MOCOS, BRSK2, MST1R, FAM169A, TFAP2A, SEMA6B, EXO1, EPDR1, GPSM2, KIF15, E2F8, KCNK5, RHOF, PKP3, B4GALNT1, MYBL2, DMKN, PCLAF, CRACD, TSPAN15, TPD52, DNAJA4

Column: mmc6.xlsx-8_Pathway_analys_norm_vs_tumor-Unnamed_2
Genes (481): ARHGAP24, FAH, ESM1, DSEL, FGF1, OLR1, TENM3, SNAI2, RFTN1, TSPAN15, DPYD, MSC, RCN3, TGFBI, VEGFC, GABBR2, COL6A3, ABI3BP, ORC1, TSPAN33, E2F2, RAPGEF5, PLS1, COCH, C1QTNF1, FBN2, GBP3, TROAP, CD24, TMTC1, KCNK5, PRKG1, TNC, ANPEP, CD200, NR3C2, SEMA4D, POSTN, CPED1, NID2, AOX1, MYCT1, CALD1, GK, GBP1, TMEM47, TRHDE, JAG2, NREP, VCAM1, ITGA4, FAM167A, RND3, SPINT2, GNG11, FBLIM1, ROBO1, CLIP3, ABLIM3, WIPI1, CYP1B1, GREM1, COL1A1, COL3A1, CD82, FN1, LAYN, PRXL2A, CA2, HAS1, CCDC80, BMP2, B4GALNT1, MYO5C, CACNA2D1, SULF1, TNNT1, SDC1, CTSO, TPM2, CXCL8, BRSK2, CNKSR1, POU2F2, PKMYT1, MKI67, SPOCD1, VNN1, EPHA4, IFFO1, COL12A1, LPXN, TSC22D3, MLPH, TLR2, SLC2A3, DZIP1, TBXT, CXCL16, GLRX, XYLT1, TRPA1, AIF1L, DNAJA4, EXO1, APOL1, FGF2, EVC, DNER, TIPE3, FLI1, SSTR1, ADAMTS1, MST1R, AURKB, ADAMTS6, CADM4, ALPK2, TPD52, NAPRT, ANXA10, KDR, DCLRE1A, PALD1, PPP1R9A, SNX10, CGAS, KIF15, IL33R, SPOCK1, IMPA2, FGF7, SH3RF3, COL5A2, DCBLD1, TGFBR2, PAPPA, MMP1, CACNG8, ANXA8L1, BNC2, CXCL1, NKD2, FLRT2, ADAMTS9, DBNDD1, VASN, DSP, KRT80, MRC2, CRISPLD2, CDCA7, C1S, PRIM1, CYBRD1, WNT5A, MYPN, STS, CENPH, NUSAP1, IGFBP7, DEPDC1B, FAM169A, PFKFB2, CDH13, IVL, PDCD1LG2, PDLIM4, PLCE1, GPC6, CDH2, ITGB3, CASZ1, PTGS2, IRAK3, COL4A6, IGFBP4, CHRNA5, ITGA1, CLMP, SH2D3A, MGAM, KYNU, THEM6, FOXM1, CREB3L1, MMP2, HTR7, ARHGAP31, ARRDC4, RASEF, MMP3, COBL, HOXB9, KCTD15, ADAMTS2, FGFR4, L2HGDH, CTSV, GPSM2, DCN, ITGA5, TFPI2, MAP1A, POLE2, CMKLR2, GBE1, DDR2, EEF1A2, GASK1B, LSR, FBXL7, SYNE2, SAPCD2, CARD6, SLPI, SERPINE1, CCL20, KRT34, NEGR1, SOD2, SLC16A2, MPV17L, EIF5AL1, LRRC61, SORL1, TLCD4, ELL2, ADAMTSL1, TRPS1, SHROOM4, SCAMP5, CDT1, TBC1D30, KCTD12, SLC6A15, ABLIM1, ZNF469, DMD, TMEM233, CRACD, ESPL1, ABCA3, ARHGEF39, DIRAS3, TAGLN, ASF1B, OIP5, MAOA, ESRP2, SDC2, HOOK1, SERPINB2, QPCT, CA12, HSPB6, FNDC4, MYBL2, CD7, PLA2G4A, GABARAPL1, SGK1, BDKRB1, IL1R1, CTTNBP2, CELSR1, CCDC88C, EPDR1, COL8A1, CNTN3, SLIT3, E2F8, PTX3, PRAF2, TMEM156, MAP1LC3A, SERPINA9, ATP6V0E2, INHBA, HSD11B1, SVEP1, CHMP4C, FBLN2, MANEAL, HEG1, CXCL5, WNK2, PIF1, PRR9, BUB1B, GFPT2, FGF5, FANCA, NFKBIZ, PSG4, PLAT, IL1A, IFITM2, PCSK6, VCAN, APCDD1L, MEDAG, HTRA1, KIF18B, EPGN, SLC22A4, GCA, KIAA1549L, DSC2, SLCO4A1, RGS4, TRANK1, SERPINB7, SHC3, FOXA1, MOCOS, SIX1, MYH14, PRICKLE2, NUP210, ADAMTS12, ZC3H12A, TLE2, DCLK1, ABAT, IGFBP5, SPARC, CNRIP1, COL4A5, DIO2, CDA, PKP3, ENG, TLR4, THBS2, EFEMP2, IGSF3, DSCC1, STC2, SCG5, TMEM154, TNFRSF10D, EREG, CARD11, CXCL6, MARCKS, LOX, LRP1, ADCY1, JAM3, CYP26B1, MXRA8, FBN1, LUM, KLF9, CDKN3, ADAM12, ARRB2, LMNB1, MYEOV, TUBB, PDE10A, GSTO2, LLGL2, SFN, STRBP, RMI2, ATP1A3, MCM10, CFH, SCML2, HSPA4L, CCNB2, ANGPTL4, DAB2, MLLT11, GLIPR1, SEMA6B, MAP3K9, PCDHGA12, GAL, RHOF, RPS6KA5, NALF1, COL5A1, P4HA3, RAC2, AKR1C1, C1R, PDPN, TRIM22, EDA2R, S1PR1, TFAP2A, WNK4, PDGFRA, HENMT1, HSPG2, AMPD3, HOXB2, WNT7B, CCL2, SYNC, ABCA1, ASPNAT, NETO2, MMP14, NRXN3, LTBP2, CGN, C3, VEPH1, RGL1, SSC5D, MCM2, KIF20A, PODXL2, LRRN4, ADTRP, CLEC11A, ZNF488, CCDC85C, DKK3, BEX1, SP110, ERBB3, SPTBN2, GYPC, S1PR3, PXDN, QSOX1, PCDH7, IL1B, TUBA1A, SLC22A3, THY1, SLC16A7, CSF3, PTGIS, PID1, CXCL3, DNA2, PLXNB3, TMEM132B, MME, IFI16, PIEZO2, ZEB2, FSTL1, LAMA4, COL1A2, CKB, CTSS, TIMP1, SRPX, SAMD9L, COL4A1, HSPB8, TRIM47, FILIP1L, ATP2B4, SRGN, SLIT2, FEZ1, ESCO2, DDX43, FAP, IL7R, DOK6, PRUNE2, REC8, NID1, SLC29A2, SERPING1, NCAM1, CDH11, CD163L1, COL6A1, GSDME, DMKN, ASRGL1

Column: mmc4.xlsx-SNV-Unnamed_2
Caption: to be conserved and benign, according to several pathogenicity scores from the dbNSFP database (**Supplementary Table 1**)  Supplementary Table 1Single nucleotide variants detected in MesoII and STO cells by RNA-seq (ANNOVAR annotation)
Genes (6): DDX3X, TP53, BAP1, NF2, SF3B1, KRAS
